Paper: PMC8862389
Gene lists read by software from the paper's tables and supplementary files (Rummagene). Names were converted to human gene symbols, whatever the organism studied; row order is not kept.

Column: 12876_2022_Article_2159.nxml--m6A_regulators
Caption: The transcriptome profiling data of GC samples, including 3**2**  The 10 selected m6A regulators from Kaplan–Meier PlotterIGF2BP1IGF2BP2IGF2BP3METTL3METTL16YTHDC1YTHDF1ZC3H13FTOALKBH5
Genes (10): ALKBH5, FTO, IGF2BP1, IGF2BP2, IGF2BP3, METTL16, METTL3, YTHDC1, YTHDF1, ZC3H13
